Paper: PMC13719550
Gene lists read by software from the paper's tables and supplementary files (Rummagene). Names were converted to human gene symbols, whatever the organism studied; row order is not kept.

Column: v1.xml-TABLE_2-Gene
Genes (5): MMP9, MMP12, MMP13, MMP3, MMP10
